Source: Rummagene, which extracts columns of genes from supplementary tables. Genes are given as human symbols even where the study used another organism, and not in the table's order.

Genes (7): PDSS1, PDSS2, COQ4, COQ5, COQ7, COQ2, COQ9
Column: nihms-1588049.nxml--Gene

Paper: PMC7791541
